Gene lists read by software from the paper's tables and supplementary files (Rummagene). Names were converted to human gene symbols, whatever the organism studied; row order is not kept.

Genes (8): MAX SDHB SDHC NF1 SDHD TMEM127 FH VHL
Column: v1.xml-Table_1-Unnamed_0

Paper: PMC5673583
